Paper: PMC7950113 (part 1 of 9)
Source: Rummagene, which extracts columns of genes from supplementary tables. Genes are given as human symbols even where the study used another organism, and not in the table's order.

Column: mmc12.xlsx-1-G2341R_vs_WT-Unnamed_1
Caption: Supplemental Table S11
Genes (131): ACTA2, ADAMTS1, ALOX12B, ARHGAP21, ASAH1, ASPH, AZGP1, CALR, CALU, CANX, CCDC124, CDK5RAP3, CHID1, CKAP4, CLU, CLUH, COCH, COLGALT1, CRELD2, CRTAP, CTSD, DDOST, DHRS7B, DNAJB11, DNAJC10, DNAJC3, EDEM3, EMC1, EMC10, ENO1, ERO1B, ERP29, ERP44, FKBP10, FKBP9, FLG2, FOXRED2, FUCA2, GANAB, GLA, GUSB, HEXA, HEXB, HLA-A, HLA-C, HRNR, HSP90B1, HSPA5, HYOU1, JUP, KRT23, KRT31, KRT33B, KRT35, KRT36, KRT6C, KRT73, KRT77, KRT83, LAMB1, LAMB3, LAMC1, LGALS3BP, LMAN1, LNPEP, LSR, LYZ, MAGT1, MESD, MOGS, NCBP2AS2, NDUFS2, NEU1, NID1, NOMO2, NOP56, NUP210, OS9, P3H1, P3H3, P3H4, P4HA1, P4HA2, P4HB, PDIA3, PDIA4, PDIA6, PLD3, PLOD1, PLOD2, PLOD3, POF1B, POGLUT2, PPIB, PRDX4, PRKCSH, PSMA1, QSOX2, RAC2, RBM14, RBM17, RCN1, RCN2, SAR1B, SDF2, SDF2L1, SDF4, SEC11A, SEL1L, SELENOF, SERPINH1, SRSF6, SSR4, STT3A, STT3B, SUMF2, SURF6, TBC1D15, TFG, TFRC, TGM1, TGM3, TMX1, TOR1A, TOR1B, TUBA4A, TUBGCP2, TXNDC5, UGGT1, UGGT2, VCP

Column: mmc12.xlsx-2-L2284P_vs_WT-Unnamed_1
Caption: Supplemental Table S11
Genes (133): ACTA2, ADAMTS1, ALOX12B, ARHGAP21, ASAH1, ASPH, AZGP1, CALML5, CALR, CALU, CANX, CCDC124, CDK4, CDK5RAP3, CHID1, CKAP4, CLU, CLUH, CNPY2, COCH, COLGALT1, CRELD2, CRTAP, CTSD, DDOST, DNAJB11, DNAJC10, DNAJC3, DSG2, EDEM3, EMC1, EMC10, ENO1, ERO1B, ERP29, ERP44, FKBP10, FKBP9, FLG2, FOXRED2, FUCA2, GANAB, GLA, GUSB, HEXA, HEXB, HLA-A, HLA-C, HRNR, HSP90B1, HSPA5, HYOU1, JUP, KRT10, KRT23, KRT31, KRT33B, KRT35, KRT36, KRT6C, KRT73, KRT77, KRT83, KRT84, LAMB1, LAMB3, LAMC1, LGALS3BP, LMAN1, LNPEP, LYZ, MAGT1, MESD, MOGS, NCBP2AS2, NDUFS2, NEU1, NID1, NOMO2, NOP56, NUP210, OS9, P3H1, P3H3, P3H4, P4HA1, P4HA2, P4HB, PDIA3, PDIA4, PDIA6, PLD3, PLOD1, PLOD2, PLOD3, POF1B, POGLUT2, PPIB, PRDX4, PRKCSH, PSMA1, QSOX2, RBM14, RBM17, RCN1, RCN2, SAR1B, SDF2, SDF2L1, SDF4, SEC11A, SEL1L, SELENOF, SERPINH1, SRSF6, SSR4, STT3A, STT3B, SUMF2, SURF6, TBC1D15, TFRC, TGM1, TGM3, TLE3, TMX1, TOR1A, TOR1B, TUBGCP2, TXNDC5, UGGT1, UGGT2, VCP

Column: mmc12.xlsx-3-A2234D_vs_WT-Unnamed_1
Caption: Supplemental Table S11
Genes (169): AGRN, ANLN, APOD, ARHGAP21, ASPH, ATRN, B3GALT6, CALCOCO1, CALML5, CALR, CALU, CANX, CCDC124, CCPG1, CDK4, CDK5, CDK5RAP3, CHID1, CHPF2, CHRNA5, CKAP4, CLPTM1L, CLU, CLUH, CNPY2, COCH, COL14A1, COLGALT1, CRELD2, CRTAP, CTSD, DDOST, DNAJB11, DNAJC10, DNAJC3, DPH1, DSC3, DSG2, EDEM3, EDRF1, ELP4, EMC1, ENO1, ERAP1, ERLEC1, ERLIN1, ERO1B, ERP29, ERP44, FANCD2, FBXO30, FKBP10, FKBP9, FLG, FLG2, FOXRED2, FUCA2, GANAB, GLA, GUSB, HEXB, HLA-A, HLA-C, HRNR, HSP90B1, HSPA5, HYOU1, IFRD1, IKBIP, INHBE, KRT10, KRT2, KRT33B, KRT4, KRT6C, KRT76, KRT77, KRT79, LAMB1, LAMB2, LAMB3, LAMC1, LASP1, LGALS3BP, LMAN1, LRPAP1, LYZ, MAGT1, MAP2K3, ME1, MESD, MICALL1, MOGS, NAPA, NDUFS2, NEU1, NID1, NIFK, NOMO2, NUCB1, NUCB2, NUP210, OS9, P3H1, P3H3, P4HA1, P4HA2, P4HB, PCBD1, PCSK5, PDIA3, PDIA4, PDIA6, PLD3, PLEC, PLOD1, PLOD2, PLOD3, PMM1, POGLUT2, POLR1C, PPIB, PRDX4, PRKCSH, PSMA1, PVR, PXDN, QSOX2, RALGAPA1, RANBP6, RBM17, RCN1, RCN2, SAR1B, SDF2, SDF2L1, SDF4, SEC11A, SEL1L, SELENOF, SERPINB4, SERPINH1, SRSF6, STT3A, STT3B, SUMF2, SURF6, SYVN1, TBC1D15, TFG, TFRC, TGFBRAP1, TGM1, TGM3, TMX1, TOR1A, TOR1AIP2, TOR1B, TRMT6, TRMT61A, TRMT61B, TTC13, TUBA4A, TUBGCP2, TXNDC5, UGGT1, UGGT2, VCP, YOD1

Column: mmc12.xlsx-4-C1264R_vs_WT-Unnamed_1
Caption: Supplemental Table S11
Genes (186): ACTA2, ADAMTS1, AGRN, ALOX12B, ANLN, APOD, ARHGAP21, ASPH, ATRN, AZGP1, B3GALT6, CALCOCO1, CALML5, CALR, CALU, CANX, CCDC124, CCPG1, CDK4, CDK5, CDK5RAP3, CHID1, CHPF2, CHRNA5, CKAP4, CLPTM1L, CLU, CLUH, CNPY2, COCH, COL14A1, COLGALT1, CRELD2, CRTAP, CTSD, DDOST, DNAJB11, DNAJC10, DNAJC3, DPH1, DSC3, DSG2, EDEM3, EDRF1, ELP4, EMC1, ENO1, ERAP1, ERLEC1, ERLIN1, ERO1B, ERP29, ERP44, FANCD2, FBXO30, FKBP10, FKBP9, FLG, FLG2, FOXRED2, FUCA2, GANAB, GLA, GUSB, HEXA, HEXB, HLA-A, HLA-C, HRNR, HSP90B1, HSPA5, HYOU1, IFRD1, IKBIP, INHBE, JUP, KRT10, KRT2, KRT23, KRT31, KRT33B, KRT35, KRT36, KRT4, KRT6C, KRT73, KRT76, KRT77, KRT79, KRT83, LAMB1, LAMB2, LAMB3, LAMC1, LASP1, LGALS3BP, LMAN1, LNPEP, LRPAP1, LYZ, MAGT1, MAP2K3, ME1, MESD, MICALL1, MOGS, NAPA, NCBP2AS2, NDUFS2, NEU1, NID1, NIFK, NOMO2, NUCB1, NUCB2, NUP210, OS9, P3H1, P3H3, P3H4, P4HA1, P4HA2, P4HB, PCBD1, PCSK5, PDIA3, PDIA4, PDIA6, PLD3, PLEC, PLOD1, PLOD2, PLOD3, PMM1, POF1B, POGLUT2, POLR1C, PPIB, PRDX4, PRKCSH, PSMA1, PVR, PXDN, QSOX2, RALGAPA1, RANBP6, RBM17, RCN1, RCN2, SAR1B, SDF2, SDF2L1, SDF4, SEC11A, SEL1L, SELENOF, SERPINB4, SERPINH1, SRSF6, SSR4, STT3A, STT3B, SUMF2, SURF6, SYVN1, TBC1D15, TFG, TFRC, TGFBRAP1, TGM1, TGM3, TMX1, TOR1A, TOR1AIP2, TOR1B, TRMT6, TRMT61A, TRMT61B, TTC13, TUBA4A, TUBGCP2, TXNDC5, UGGT1, UGGT2, VCP, YOD1

Column: mmc6.xlsx-1-Pathway_Enrichment_Analysis-ribosome_GO_0005840
Caption: Supplemental Table S5
Genes (56): APEX1, APOD, DENR, DHX9, DNAJC21, EIF2AK2, EIF2AK4, EIF2S1, FMR1, HSPA14, LARP4B, LTN1, MRPL11, NAA10, NEMF, NLE1, RPL10A, RPL11, RPL12, RPL13, RPL13A, RPL15, RPL18, RPL18A, RPL19, RPL23, RPL24, RPL26, RPL27, RPL30, RPL31, RPL32, RPL36, RPL36A, RPL6, RPL7A, RPL8, RPL9, RPS10, RPS11, RPS13, RPS18, RPS19, RPS21, RPS25, RPS26, RPS27, RPS28, RPS3, RPS4X, RPS5, RPS7, RPS9, RRBP1, SRP68, ZC3H15

Column: mmc6.xlsx-1-Pathway_Enrichment_Analysis-secretory_granule_lumen_GO_0034774
Caption: Supplemental Table S5
Genes (122): ACAA1, ACLY, ACTN1, ACTN2, ACTN4, ACTR2, AGL, AHSG, ALB, ALDOA, ALDOC, ANXA2, APAF1, APRT, ARG1, ATG7, CAND1, CAP1, CAT, CCT2, CCT8, CLU, COTL1, CSNK2B, CTSD, CTSZ, CYB5R3, CYFIP1, CYRIB, DBNL, DDX3X, DERA, DNAJC3, DYNC1H1, ECM1, EEF1A1, EEF2, ERP44, FABP5, FAF2, FUCA2, GDI2, GGH, GHDC, GLA, GPI, GSN, GSTP1, GTPBP2, GUSB, HEXB, HRNR, HSP90AA1, HSP90AB1, HSPA6, HSPA8, HUWE1, IDH1, ILF2, IMPDH1, IMPDH2, JUP, KPNB1, LGALS3BP, LTF, LYZ, MAGED2, MAN2B1, MAPK1, MIF, NEU1, NHLRC2, OLA1, PA2G4, PFKL, PGM2, PKM, PNP, PPIA, PRDX4, PRDX6, PRKCD, PSMA2, PSMA5, PSMB1, PSMB7, PSMC2, PSMC3, PSMD1, PSMD11, PSMD12, PSMD13, PSMD14, PSMD2, PSMD3, PSMD6, PSMD7, PTGES2, PYGB, PYGL, RAB27A, ROCK1, S100A7, S100A8, S100A9, SERPINB1, SERPINB3, SERPINE1, SPTAN1, SRP14, TEX264, TF, TGFB1, THBS1, TMSB4X, TUBB, TUBB4B, TXNDC5, VCL, VCP, XRCC5, XRCC6

Column: mmc6.xlsx-1-Pathway_Enrichment_Analysis-large_ribosomal_subunit_GO_0015934
Caption: Supplemental Table S5
Genes (50): FXR2, GEMIN5, MRPL17, MRTO4, RBM3, RPL10, RPL10A, RPL11, RPL12, RPL13, RPL13A, RPL14, RPL15, RPL17, RPL18, RPL18A, RPL19, RPL21, RPL22, RPL23, RPL23A, RPL24, RPL26, RPL27, RPL27A, RPL28, RPL3, RPL30, RPL31, RPL32, RPL34, RPL35, RPL35A, RPL36, RPL36A, RPL36AL, RPL37, RPL4, RPL5, RPL6, RPL7, RPL7A, RPL7L1, RPL8, RPL9, RPLP0, RPLP2, RSL1D1, SURF6, ZNF622

Column: mmc6.xlsx-1-Pathway_Enrichment_Analysis-cytoplasmic_vesicle_lumen_GO_0060205
Caption: Supplemental Table S5
Genes (67): AGL, AHSG, ALDOA, ALDOC, APAF1, APRT, ATG7, CALR, CAND1, CAT, CCT8, COTL1, CSNK2B, CYFIP1, DBNL, DDX3X, DERA, EEF1A1, EEF2, GDI2, GHDC, GPI, GSN, GSTP1, HSP90AA1, HSP90AB1, HSP90B1, HSPA6, HSPA8, HSPH1, HUWE1, HYOU1, IDH1, IMPDH1, IMPDH2, MIF, PFKL, PGM2, PKM, PNP, PPIA, PRDX4, PSMA2, PSMA5, PSMB1, PSMB7, PSMC2, PSMC3, PSMD11, PSMD12, PSMD13, PSMD14, PSMD2, PSMD3, PSMD6, PSMD7, PYGL, ROCK1, S100A8, S100A9, SERPINB1, SRP14, TF, VCL, VCP, XRCC5, XRCC6

Column: mmc6.xlsx-1-Pathway_Enrichment_Analysis-polysome_GO_0005844
Caption: Supplemental Table S5
Genes (43): ATXN2, CALR, DHX9, DRG1, EIF2AK4, EIF2S1, EIF4B, EIF4G1, EIF4H, FMR1, FXR1, FXR2, HSPA14, LARP1, LARP4, LARP4B, MYH10, NAA30, NAA35, PSMA1, PSMA6, RPL10A, RPL11, RPL18, RPL18A, RPL19, RPL24, RPL30, RPL31, RPL32, RPL36, RPL36A, RPL6, RPL7A, RPL8, RPS21, RPS26, RPS28, RPS3, RPS4X, VBP1, VIM, ZC3H15

Column: mmc6.xlsx-1-Pathway_Enrichment_Analysis-cytoskeleton_GO_0005856
Caption: Supplemental Table S5
Genes (156): ACACA, ACTB, ACTN2, ACTN4, ACTR1A, ACTR2, ACTR3, AKT1, ALDOA, ALDOC, ALG2, ANK3, ANLN, ARHGAP21, ARHGDIA, ARHGEF2, ARPC1A, ARPC2, ARPC3, CALD1, CAPZA1, CAPZA2, CAPZB, CASK, CASP8, CCT3, CCT8, CDC42BPB, CHORDC1, CKAP5, CLIC4, CLIP1, CLU, CNN3, CORO1C, CROCC, CTTN, CTTNBP2NL, DBN1, DCTN1, DDX20, DHX9, DNAJA1, DNM2, DSTN, EML1, EML4, EPB41L2, EPB41L3, EPPK1, EVPL, EZR, FLNA, FLNB, FSCN1, GAPDH, GSN, HAX1, HMMR, HNRNPC, HSPB1, HTRA2, HYPK, IFIT5, IGF2BP2, IQGAP1, IQGAP2, JUP, KIF2C, KNTC1, KRT1, KRT13, KRT16, KRT17, KRT4, KRT77, KRT8, KRT80, LCP1, LIMA1, LLGL1, LRPPRC, LRRFIP1, MACF1, MAEA, MAP4, MAP7, MAPK1, MAPK3, MARCKS, MCM2, MDN1, MPP2, MRPS23, MSN, MYH9, MYO1E, MYO9B, NDRG1, NHERF1, NPM3, NSFL1C, PDLIM5, PDXP, PIK3R4, PJA2, PKN2, PLEC, PLK1, PMS2, POLR2C, PPP1R12A, PPP2CA, PPP2R1A, PRKCI, PTK2, RAC2, RBM39, RHOG, ROCK1, S100A8, S100A9, SHMT2, SLAIN2, SPTAN1, SPTBN1, STK38L, STOM, STOML2, TACC1, TACC3, TARS1, TBCA, TBCB, TLN2, TMOD1, TMOD3, TNIK, TPM1, TPM2, TPM3, TPM4, TPX2, TUBA1A, TUBA1B, TUBA1C, TUBA3C, TUBA4A, TUBB, TUBB2B, TUBB4B, TWF1, VCL, VIM, WASF2, WASL

Column: mmc6.xlsx-1-Pathway_Enrichment_Analysis-microtubule_cytoskeleton_GO_0015630
Caption: Supplemental Table S5
Genes (117): ACTR1A, AKT1, ANXA11, ARHGEF2, BIRC6, C2CD5, CBX3, CCT2, CCT3, CCT4, CCT5, CCT6A, CCT7, CCT8, CDC16, CDK5, CDK5RAP3, CEP55, CEP97, CHORDC1, CKAP5, CLASP1, CLASP2, CLIC4, CLIP1, CLTC, CTDP1, DCTN1, DLGAP5, DNAJA1, DNM1L, DNM2, DPYSL2, DYNC1H1, DYNC1I2, EML1, EML4, EXOC7, FLII, FLOT1, GAPDH, HAUS6, HDAC6, HMMR, HYPK, IQGAP1, KATNA1, KIF11, KIF1A, KIF1B, KIF1C, KIF2A, KIF2C, KIF4A, KIF5B, KIF5C, KRT18, LRPPRC, MACF1, MAEA, MAP1B, MAP1S, MAP2K2, MAP4, MAP7, MAPRE1, MCM2, MMS19, MTA1, NDRG1, NUMA1, PIK3R4, PLK1, PMS2, POLR2C, PPP2CA, PPP2R1A, PRC1, PRKCI, RAB11A, RAB11FIP5, RAD23A, RBM39, SARM1, SHMT2, SIRT2, SLAIN2, SLC1A4, SPAG9, SPTAN1, TACC1, TACC3, TBCA, TBCB, TBCD, TBCE, TCP1, TPX2, TTK, TUBA1A, TUBA1B, TUBA1C, TUBA3C, TUBA4A, TUBB, TUBB1, TUBB2A, TUBB2B, TUBB3, TUBB4A, TUBB4B, TUBB6, TUBG1, TUBGCP2, TUBGCP3, UPF3B, WDR62

Column: mmc6.xlsx-1-Pathway_Enrichment_Analysis-actin_cytoskeleton_GO_0015629
Caption: Supplemental Table S5
Genes (92): ACACA, ACTB, ACTN1, ACTN2, ACTN4, ACTR2, ACTR3, AKAP13, ALDOA, ALG2, ANLN, ANXA1, ARHGAP21, ARPC1A, ARPC2, ARPC3, CALD1, CAP1, CAP2, CAPN2, CAPZA1, CAPZA2, CAPZB, CASK, CDC42BPB, CLIC4, CNN3, CORO1C, CROCC, CTTN, CTTNBP2NL, DBN1, DCTN2, DHX9, DNAJA3, DSTN, EEF1A1, EZR, FLNA, FLNB, FLOT1, FLOT2, FSCN1, GSN, HAX1, HCK, HNRNPC, IFIT5, IQGAP1, IQGAP2, KNTC1, LANCL2, LASP1, LCP1, LIMA1, LLGL1, MARCKS, MYH10, MYH14, MYH9, MYO1B, MYO1E, MYO5A, MYO9B, NHERF1, NPM3, PAWR, PDCD6IP, PDLIM5, PDXP, PLS3, POF1B, PPP1R12A, RAC2, RDX, SLC2A1, STK38L, STOML2, TARS1, TLN2, TMOD1, TMOD3, TPM1, TPM2, TPM3, TPM4, TSC1, TWF1, TWF2, WASF2, WASL, WDR1

Column: mmc6.xlsx-1-Pathway_Enrichment_Analysis-microtubule_GO_0005874
Caption: Supplemental Table S5
Genes (71): ARHGEF2, ARL3, BCL10, CALM1, CCT2, CCT3, CCT4, CCT5, CCT6A, CCT7, CCT8, CDC16, CDK1, CDK5, CDK5RAP3, CLASP1, CLASP2, CLIP1, DCTN1, DCXR, DNM1L, DNM2, DPYSL2, DYNC1H1, DYNC1I2, HAUS8, HDAC6, IQGAP1, KIF11, KIF1A, KIF1B, KIF1C, KIF2A, KIF2C, KIF4A, KIF5B, KIF5C, LRPPRC, MACF1, MAP1B, MAP1S, MAP2K2, MAPRE1, MTA1, NDRG1, NUMA1, PLK1, PRC1, RAB3D, SARM1, SIRT2, SPAG5, SRPRB, TBCD, TBCE, TCP1, TUBA1A, TUBA1B, TUBA1C, TUBA3C, TUBA4A, TUBB, TUBB1, TUBB2A, TUBB2B, TUBB3, TUBB4A, TUBB4B, TUBB6, TUBG1, TUBGCP2

Column: mmc6.xlsx-1-Pathway_Enrichment_Analysis-polysomal_ribosome_GO_0042788
Caption: Supplemental Table S5
Genes (21): DHX9, FMR1, LARP4B, RPL10A, RPL11, RPL18, RPL18A, RPL19, RPL24, RPL30, RPL31, RPL32, RPL36, RPL36A, RPL6, RPL7A, RPL8, RPS21, RPS26, RPS28, ZC3H15

Column: mmc6.xlsx-1-Pathway_Enrichment_Analysis-intermediate_filament_cytoskeleton_GO_0045111
Caption: Supplemental Table S5
Genes (34): CCT8, CLIP1, DCTN1, DSP, EVPL, FLG, KRT10, KRT13, KRT14, KRT16, KRT17, KRT18, KRT2, KRT3, KRT4, KRT5, KRT6A, KRT75, KRT76, KRT8, KRT80, MDN1, MRPS23, NCKIPSD, NSFL1C, PJA2, PKN2, PKP1, PKP2, PLEC, PNN, S100A8, SLC1A4, VIM

Column: mmc6.xlsx-1-Pathway_Enrichment_Analysis-vesicle_coat_GO_0030120
Caption: Supplemental Table S5
Genes (20): ARCN1, ARFGAP3, CLTA, CLTB, COPA, COPB1, COPB2, COPE, COPG1, COPG2, COPZ1, NECAP2, PEF1, SAR1A, SEC13, SEC23A, SEC24A, SEC24C, SEC31A, TMED7

Column: mmc6.xlsx-1-Pathway_Enrichment_Analysis-cytosolic_proteasome_complex_GO_0031597
Caption: Supplemental Table S5
Genes (9): PSMC1, PSMC2, PSMC3, PSMC4, PSMC5, PSMC6, PSMD1, PSMD2, UBQLN4

Column: mmc6.xlsx-1-Pathway_Enrichment_Analysis-cytoplasmic_stress_granule_GO_0010494
Caption: Supplemental Table S5
Genes (21): ATXN2, ATXN2L, CAPRIN1, CIRBP, DDX1, DDX3X, DDX6, EIF2S1, EIF4E, GIGYF2, IGF2BP1, LARP1, LARP4, LARP4B, LSM14A, PABPC1, PABPC4, PUM1, RBM4, RPTOR, YBX1

Column: mmc6.xlsx-1-Pathway_Enrichment_Analysis-endocytic_vesicle_GO_0030139
Caption: Supplemental Table S5
Genes (38): ANXA11, AP2B1, AP2M1, CALR, CLTA, CLTB, CLTC, DVL2, FLOT2, HEATR5B, HSP90AA1, HSP90B1, HSPH1, HYOU1, INPP5F, ITGAV, MYO1E, MYO6, PDIA3, RAB11A, RAB11B, RAB13, RAB14, RAB32, RAB34, RAB35, RAB38, RAB5A, RAB5B, RAB5C, RAB7A, RAB8A, RAB8B, RAB9A, RABEP1, RAPGEF6, SRGAP2, TF

Column: mmc6.xlsx-1-Pathway_Enrichment_Analysis-early_endosome_GO_0005769
Caption: Supplemental Table S5
Genes (62): ANKFY1, ANXA1, AP4M1, APPL1, EEA1, FLOT1, HGS, HLA-A, HLA-B, HLA-C, HLA-G, HSPD1, INPP5F, LDLR, LLGL1, LNPEP, LRP1, MAP2K1, MAP2K2, MAPK1, MAPK3, MYO1B, MYO5A, OCRL, PHB1, PRDX3, PTPN1, RAB11FIP5, RAB14, RAB21, RAB32, RAB38, RAB4A, RAB5A, RAB5B, RAB5C, RABEP1, RAPGEF1, RUFY1, SH3GL2, SNX17, SNX27, SNX3, SNX4, SNX6, SORT1, STX8, TF, TGFBRAP1, TOM1, TSG101, USP8, VPS16, VPS26A, VPS26B, VPS33A, VPS35, VPS4A, WDR81, WDR91, ZFYVE16, ZFYVE9

Column: mmc6.xlsx-1-Pathway_Enrichment_Analysis-lysosomal_membrane_GO_0005765
Caption: Supplemental Table S5
Genes (75): ANKFY1, ANXA2, ANXA6, AP1B1, AP1G1, AP1M1, AP1S2, AP2B1, AP2M1, AP3B1, AP3D1, ARL8B, ATP6V1A, ATP6V1B2, ATP6V1E1, ATP6V1H, CKAP4, CLTA, CLTC, CPNE1, CPNE3, DDOST, EEF1A1, FLOT1, GBA1, GNA11, GNAI1, GNAI3, GNAQ, GOPC, HM13, HPS6, HSPA8, LDLR, LNPEP, LPCAT1, LRP1, MAGT1, MTOR, MYO6, NAPG, NCSTN, NPC1, NSF, PSEN2, RAB14, RAB2A, RAB3D, RAB5C, RAB7A, RAP1B, RDH14, RHEB, RPTOR, RRAGA, RRAGB, SEC13, SEH1L, SLC35F6, SNAP29, SPG11, SPNS1, STOM, SURF4, TGFBRAP1, TOM1, UBA1, VPS16, VPS18, VPS33A, VPS35, WDR41, WDR81, ZFYVE16, ZFYVE9

Column: mmc6.xlsx-1-Pathway_Enrichment_Analysis-nuclear_proteasome_complex_GO_0031595
Caption: Supplemental Table S5
Genes (8): PSMC1, PSMC2, PSMC3, PSMC4, PSMC5, PSMC6, PSMD12, UBQLN4

Column: mmc6.xlsx-1-Pathway_Enrichment_Analysis-cytoplasmic_vesicle_membrane_GO_0030659
Caption: Supplemental Table S5
Genes (23): AP1B1, AP1G1, AP1M1, AP1S2, C2CD5, HTT, ITPR3, KIF1B, LNPEP, MYO5B, RAB10, RAB11A, RAB4A, SFN, SNX9, TBC1D4, TOR1A, YWHAB, YWHAE, YWHAG, YWHAH, YWHAQ, YWHAZ

Column: mmc6.xlsx-1-Pathway_Enrichment_Analysis-recycling_endosome_GO_0055037
Caption: Supplemental Table S5
Genes (38): AP1G1, ATG9A, EHD4, HLA-A, HLA-B, HLA-C, HLA-G, INPP5F, MICALL1, MYO5A, MYO5B, NDRG1, OPTN, PACSIN2, PDIA3, RAB10, RAB11A, RAB11B, RAB11FIP5, RAB12, RAB13, RAB14, RAB35, RAB8A, RAB8B, RAN, RAP2A, RAP2B, RAP2C, STX8, TBC1D17, TF, TFRC, TUBA1A, TUBG1, VPS16, VPS51, VPS52

Column: mmc6.xlsx-1-Pathway_Enrichment_Analysis-Golgi-associated_vesicle_GO_0005798
Caption: Supplemental Table S5
Genes (23): ADAM10, AP1G2, AP3B2, ARCN1, ARFGAP3, COPB1, CTSZ, GOLGA2, GOPC, LMAN1, OCRL, RAB13, RAB14, RAB8A, RAB8B, SCFD1, SEC23IP, SEC31A, TMED10, TMED2, TMED4, TMED7, TMED9

Column: mmc6.xlsx-1-Pathway_Enrichment_Analysis-recycling_endosome_membrane_GO_0055038
Caption: Supplemental Table S5
Genes (20): EHD4, HLA-A, HLA-B, HLA-C, HLA-G, MICALL1, NDRG1, OPTN, PACSIN2, PDIA3, RAB11A, RAB11B, RAB12, RAB14, RAB35, RAB8A, RAB8B, RAP2A, RAP2B, RAP2C

Column: mmc6.xlsx-1-Pathway_Enrichment_Analysis-COPI_vesicle_coat_GO_0030126; mmc6.xlsx-1-Pathway_Enrichment_Analysis-COPI-coated_vesicle_membrane_GO_0030663; mmc6.xlsx-1-Pathway_Enrichment_Analysis-COPI-coated_vesicle_membrane_GO_0030663_1; mmc6.xlsx-1-Pathway_Enrichment_Analysis-COPI-coated_vesicle_membrane_GO_0030663_2
Caption: Supplemental Table S5
Genes (10): ARCN1, ARFGAP3, COPA, COPB1, COPB2, COPE, COPG1, COPG2, COPZ1, TMED7

Column: mmc6.xlsx-1-Pathway_Enrichment_Analysis-lysosome_GO_0005764
Caption: Supplemental Table S5
Genes (93): AGRN, ANKFY1, ANXA2, ANXA6, AP1B1, AP1G1, AP1M1, AP1S2, AP2M1, AP3B1, AP3D1, ARL8B, ASAH1, ATP6V1A, ATP6V1B2, ATP6V1E1, ATP6V1H, BCL10, CHID1, CLTC, CTSD, CTSZ, FLOT1, FUCA2, GBA1, GLA, GNA11, GNAI1, GNAI3, GNAQ, GOPC, GUSB, HCK, HEXA, HEXB, HGS, HM13, HPS6, HSP90AA1, HSPA8, LARS1, LDLR, LGMN, LNPEP, LRP1, MAN2B1, MTOR, MYO5A, MYO6, NAGLU, NAPG, NCSTN, NEU1, NPC1, NSF, PCYOX1, PSEN2, RAB12, RAB14, RAB27A, RAB2A, RAB38, RAB5C, RAB7A, RAB9A, RDH14, RHEB, RPTOR, RRAGA, RRAGB, SEC13, SEH1L, SLC35F6, SNX2, SPG11, SPNS1, SRC, STXBP2, TGFBRAP1, TSC2, TXNDC5, UBA1, USP5, VPS16, VPS18, VPS26A, VPS33A, VPS35, VPS4A, WDR41, WDR81, ZFYVE16, ZFYVE9

Column: mmc6.xlsx-1-Pathway_Enrichment_Analysis-endoplasmic_reticulum-Golgi_intermediate_compartment_GO_0005793; mmc6.xlsx-1-Pathway_Enrichment_Analysis-endoplasmic_reticulum-Golgi_intermediate_compartment_GO_0005793_1; mmc6.xlsx-1-Pathway_Enrichment_Analysis-endoplasmic_reticulum-Golgi_intermediate_compartment_GO_0005793_2
Caption: Supplemental Table S5
Genes (30): ARFGAP3, CALR, COPG1, COPG2, CTSZ, ERP44, GBF1, GOLGA2, HSPA5, KDELR1, LMAN1, LRPAP1, NUCB1, NUCB2, P4HB, PDIA6, PTPN2, RAB1B, SEC22B, SEC23IP, SERPINH1, SURF4, TBC1D20, TMED10, TMED2, TMED4, TMED7, TMED9, TRAPPC12, UGGT1

Column: mmc6.xlsx-1-Pathway_Enrichment_Analysis-late_endosome_GO_0005770; mmc6.xlsx-1-Pathway_Enrichment_Analysis-late_endosome_GO_0005770_1; mmc6.xlsx-1-Pathway_Enrichment_Analysis-late_endosome_GO_0005770_2
Caption: Supplemental Table S5
Genes (37): ANXA2, ANXA6, ATG9A, CHID1, EXOC8, HDAC6, HTT, LDLR, LTV1, MAP2K1, MAP2K2, MAPK1, MAPK3, MICALL1, MYO5A, OSBPL1A, PIK3R4, RAB11A, RAB14, RAB27A, RAB7A, RAB9A, SDF4, SRC, STX8, TF, TPT1, TSG101, VPS16, VPS18, VPS26B, VPS33A, VPS35, VPS36, VPS4A, WDR81, WDR91

Column: mmc6.xlsx-1-Pathway_Enrichment_Analysis-COPII_vesicle_coat_GO_0030127; mmc6.xlsx-1-Pathway_Enrichment_Analysis-COPII_vesicle_coat_GO_0030127_1; mmc6.xlsx-1-Pathway_Enrichment_Analysis-COPII_vesicle_coat_GO_0030127_2
Caption: Supplemental Table S5
Genes (8): PEF1, SAR1A, SEC13, SEC23A, SEC24A, SEC24C, SEC31A, TMED7

Column: mmc6.xlsx-1-Pathway_Enrichment_Analysis-ER_to_Golgi_transport_vesicle_membrane_GO_0012507; mmc6.xlsx-1-Pathway_Enrichment_Analysis-ER_to_Golgi_transport_vesicle_membrane_GO_0012507_1; mmc6.xlsx-1-Pathway_Enrichment_Analysis-ER_to_Golgi_transport_vesicle_membrane_GO_0012507_2
Caption: Supplemental Table S5
Genes (19): HLA-A, HLA-B, HLA-C, HLA-G, LMAN1, PEF1, SAR1A, SAR1B, SEC13, SEC16A, SEC22B, SEC23A, SEC24A, SEC24C, SEC31A, TMED10, TMED2, TMED7, USO1

Column: mmc6.xlsx-1-Pathway_Enrichment_Analysis-Cajal_body_GO_0015030; mmc6.xlsx-1-Pathway_Enrichment_Analysis-Cajal_body_GO_0015030_1; mmc6.xlsx-1-Pathway_Enrichment_Analysis-Cajal_body_GO_0015030_2
Caption: Supplemental Table S5
Genes (14): AK3, CDK2, EFTUD2, FBL, HNRNPA2B1, LSG1, NOP58, PRPF3, PRPF31, PRPF4, SART3, SMN1, SRRM2, U2AF1

Column: mmc6.xlsx-1-Pathway_Enrichment_Analysis-signal_recognition_particle_endoplasmic_reticulum_targeting_GO_0005786; mmc6.xlsx-1-Pathway_Enrichment_Analysis-signal_recognition_particle_endoplasmic_reticulum_targeting_GO_0005786_1; mmc6.xlsx-1-Pathway_Enrichment_Analysis-signal_recognition_particle_GO_0048500
Caption: Supplemental Table S5
Genes (5): SRP14, SRP54, SRP68, SRP72, SRP9

Column: mmc6.xlsx-1-Pathway_Enrichment_Analysis-early_endosome_membrane_GO_0031901; mmc6.xlsx-1-Pathway_Enrichment_Analysis-early_endosome_membrane_GO_0031901_1
Caption: Supplemental Table S5
Genes (22): ANXA1, HLA-A, HLA-B, HLA-C, HLA-G, INPP5F, LLGL1, RAB14, RAB21, RAB4A, RAB5A, RAB5B, RAB5C, RABEP1, RUFY1, SNX3, SNX4, SNX6, WDR81, WDR91, ZFYVE16, ZFYVE9

Column: mmc6.xlsx-1-Pathway_Enrichment_Analysis-COPII-coated_ER_to_Golgi_transport_vesicle_GO_0030134; mmc6.xlsx-1-Pathway_Enrichment_Analysis-COPII-coated_ER_to_Golgi_transport_vesicle_GO_0030134_1
Caption: Supplemental Table S5
Genes (22): CTSZ, GOLGA2, HLA-A, HLA-B, HLA-C, HLA-G, LMAN1, SAR1B, SEC13, SEC16A, SEC22B, SEC23A, SEC23IP, SEC24A, SEC24C, SEC31A, TMED10, TMED2, TMED4, TMED7, TMED9, USO1

Column: mmc6.xlsx-1-Pathway_Enrichment_Analysis-N-terminal_protein_acetyltransferase_complex_GO_0031414; mmc6.xlsx-1-Pathway_Enrichment_Analysis-N-terminal_protein_acetyltransferase_complex_GO_0031414_1
Caption: Supplemental Table S5
Genes (6): NAA10, NAA15, NAA16, NAA25, NAA30, NAA35

Column: mmc6.xlsx-1-Pathway_Enrichment_Analysis-Cul4-RING_E3_ubiquitin_ligase_complex_GO_0080008; mmc6.xlsx-1-Pathway_Enrichment_Analysis-Cul4-RING_E3_ubiquitin_ligase_complex_GO_0080008_1
Caption: Supplemental Table S5
Genes (13): ARIH1, CUL4A, CUL4B, CUL5, DCAF11, DCAF5, DCAF6, DCAF7, DDB1, DTL, GLMN, PLRG1, WDR70

Column: mmc6.xlsx-1-Pathway_Enrichment_Analysis-endoplasmic_reticulum_tubular_network_GO_0071782; mmc6.xlsx-1-Pathway_Enrichment_Analysis-endoplasmic_reticulum_tubular_network_GO_0071782_1
Caption: Supplemental Table S5
Genes (8): ASPH, ATL1, EMD, KPNB1, RAB10, RAB18, RAB3GAP1, RTN4

Column: mmc6.xlsx-1-Pathway_Enrichment_Analysis-coated_vesicle_GO_0030135; mmc6.xlsx-1-Pathway_Enrichment_Analysis-coated_vesicle_GO_0030135_1
Caption: Supplemental Table S5
Genes (20): AP1G1, AP3B2, ARCN1, ARFGAP3, CLTC, CTSZ, GOLGA2, HSPD1, LMAN1, OCRL, SEC23IP, SEC31A, SNX3, SNX9, SORT1, TMED10, TMED2, TMED4, TMED7, TMED9

Column: mmc6.xlsx-1-Pathway_Enrichment_Analysis-COPI-coated_vesicle_GO_0030137; mmc6.xlsx-1-Pathway_Enrichment_Analysis-COPI-coated_vesicle_GO_0030137_1
Caption: Supplemental Table S5
Genes (5): AP3B2, ARCN1, ARFGAP3, TMED10, TMED2

Column: mmc6.xlsx-1-Pathway_Enrichment_Analysis-Golgi_subcompartment_GO_0098791; mmc6.xlsx-1-Pathway_Enrichment_Analysis-Golgi_subcompartment_GO_0098791_1
Caption: Supplemental Table S5
Genes (90): ACBD3, AP1B1, AP1G1, AP1G2, AP1M1, AP1S2, AP4M1, ARCN1, ARF1, ARF3, ARFGAP1, ARFGEF1, ATG9A, ATXN2, B3GALT6, BIRC6, BSG, CHID1, CHORDC1, CHPF, CHPF2, CHST14, CLASP2, COG8, COPA, COPB1, COPB2, COPE, COPG1, COPG2, COPZ1, CORO7, CUX1, DNM2, ECE2, FAM91A1, GALNT2, GBF1, GLG1, GNAI3, GOLGA2, HLA-A, HLA-B, HLA-C, HLA-G, INPP5K, KDELR1, LMAN1, MAN2A1, MGAT2, NCAM1, NSF, OCRL, OPTN, OSBP, PITPNB, RAB10, RAB11A, RAB12, RAB13, RAB14, RAB1A, RAB1B, RAB21, RAB2A, RAB2B, RAB30, RAB32, RAB33B, RAB34, RAB35, RAB38, RAB6A, RAB8A, SACM1L, SEC22B, SH3GL2, SLC2A1, SLC35B2, SNAP29, SNX9, STX8, SURF4, TMED10, TMED2, TMED7, TMED9, TRIP11, USO1, VRK1

Column: mmc6.xlsx-1-Pathway_Enrichment_Analysis-trans-Golgi_network_transport_vesicle_GO_0030140
Caption: Supplemental Table S5
Genes (7): GOPC, RAB13, RAB14, RAB8A, RAB8B, TMED10, TMED9

Column: mmc6.xlsx-1-Pathway_Enrichment_Analysis-P-body_GO_0000932
Caption: Supplemental Table S5
Genes (19): CAPRIN1, CNOT1, DCPS, DDX6, EDC4, EIF4E, LIMD1, LSM1, LSM14A, LSM2, MOV10, PATL1, PSMA2, PSMA4, PSMA6, PSMC2, PSMC3, PUM1, SQSTM1

Column: mmc6.xlsx-1-Pathway_Enrichment_Analysis-endoplasmic_reticulum_lumen_GO_0005788
Caption: Supplemental Table S5
Genes (55): ADAM10, AHSG, ALB, APLP2, CALR, CALU, CANX, CKAP4, COL14A1, COLGALT1, CRTAP, CTSZ, DNAJB11, DNAJC10, DNAJC3, ERAP1, ERLEC1, ERP29, ERP44, FOXRED2, FUCA2, GANAB, HSP90B1, HSPA5, HYOU1, KTN1, LAMB1, LAMB2, LAMC1, LGALS1, LRPAP1, LTBP1, MIA3, NUCB1, OS9, P4HA1, P4HA2, P4HB, PDIA3, PDIA6, POGLUT2, PPIB, PRKCSH, RCN1, SERPINH1, SUMF2, TF, THBS1, TNC, TOR1A, TOR1B, TOR3A, TXNDC16, UGGT1, UGGT2

Column: mmc6.xlsx-1-Pathway_Enrichment_Analysis-clathrin-coated_vesicle_GO_0030136
Caption: Supplemental Table S5
Genes (25): AP1G1, AP2B1, AP2M1, CLTA, CLTB, CLTC, DVL2, GOPC, INPP5F, MYO1E, MYO6, OCRL, RAB13, RAB14, RAB35, RAB5A, RAB8A, RAB8B, SNX3, SNX9, SORT1, TF, TFRC, TMED10, TMED9

Column: mmc6.xlsx-1-Pathway_Enrichment_Analysis-endoplasmic_reticulum_subcompartment_GO_0098827
Caption: Supplemental Table S5
Genes (6): ATL1, KPNB1, RAB10, RAB18, RAB3GAP1, RTN4

Column: mmc6.xlsx-1-Pathway_Enrichment_Analysis-trans-Golgi_network_GO_0005802
Caption: Supplemental Table S5
Genes (37): AP1B1, AP1G1, AP1M1, AP1S2, AP4M1, ARFGEF1, ATG9A, ATXN2, BIRC6, CHID1, CLASP2, CLTA, CLTC, COG8, CORO7, FAM91A1, GBF1, INPP5K, LLGL1, MYO1B, OCRL, OPTN, RAB10, RAB11A, RAB12, RAB13, RAB21, RAB30, RAB32, RAB38, RAB6A, RAB8A, RAB9A, SNX9, STX8, VPS51, VPS52

Column: mmc6.xlsx-1-Pathway_Enrichment_Analysis-stress_fiber_GO_0001725
Caption: Supplemental Table S5
Genes (11): ACTN1, FSCN1, LCP1, LIMA1, MYH10, MYH9, PTK2, PXN, TPM1, TPM3, TPM4

Column: mmc6.xlsx-1-Pathway_Enrichment_Analysis-endoplasmic_reticulum-Golgi_intermediate_compartment_membrane_GO_0033116
Caption: Supplemental Table S5
Genes (12): CALR, CTSZ, GOLGA2, KDELR1, LMAN1, RAB1B, SEC22B, TBC1D20, TMED10, TMED2, TMED7, TMED9

Column: mmc6.xlsx-1-Pathway_Enrichment_Analysis-endocytic_vesicle_lumen_GO_0071682
Caption: Supplemental Table S5
Genes (6): CALR, HSP90AA1, HSP90B1, HSPH1, HYOU1, LTF

Column: mmc6.xlsx-1-Pathway_Enrichment_Analysis-autophagosome_GO_0005776
Caption: Supplemental Table S5
Genes (15): ATG16L1, ATG9A, HSPA8, HTT, PIP4K2A, PIP4K2B, PIP4K2C, RALB, SH3GLB1, SNAP29, SQSTM1, UBQLN4, VPS33A, WDR81, WIPI2

Column: mmc6.xlsx-1-Pathway_Enrichment_Analysis-integral_component_of_endoplasmic_reticulum_membrane_GO_0030176
Caption: Supplemental Table S5
Genes (26): ANKLE2, AUP1, BCAP31, CALR, CANX, DHCR7, DNAJB12, DPM3, ESYT1, HLA-A, HLA-B, HLA-C, HLA-G, HM13, HSPA5, LBR, RRBP1, RTN4, SEC61A1, SLC35B2, SYVN1, TAPT1, TBL2, TECR, TMEM33, ZMPSTE24

Column: mmc6.xlsx-1-Pathway_Enrichment_Analysis-Golgi_membrane_GO_0000139
Caption: Supplemental Table S5
Genes (76): ACBD3, AP1B1, AP1G1, AP1G2, AP1M1, AP1S2, AP4M1, ARCN1, ARF1, ARF3, ARFGAP1, ARFGEF1, B3GALT6, BSG, CHORDC1, CHPF, CHPF2, CHST14, CLTA, CLTC, COG8, COPA, COPB1, COPB2, COPE, COPG1, COPG2, COPZ1, CUX1, DNM2, ECE2, GALNT2, GBF1, GLG1, GNAI3, GOLGA2, HLA-A, HLA-B, HLA-C, HLA-G, KDELR1, LLGL1, LMAN1, MAN2A1, MGAT2, MYO1B, NCAM1, OPTN, OSBP, PITPNB, RAB1A, RAB1B, RAB21, RAB2A, RAB2B, RAB30, RAB33B, RAB35, RAB6A, RAB8A, RAB9A, SACM1L, SEC22B, SH3GL2, SLC2A1, SLC35B2, SNAP29, SURF4, TMED10, TMED2, TMED7, TMED9, TRIP11, USO1, VPS51, VPS52

Column: mmc6.xlsx-1-Pathway_Enrichment_Analysis-Golgi_stack_GO_0005795; mmc6.xlsx-1-Pathway_Enrichment_Analysis-Golgi_stack_GO_0005795_1
Caption: Supplemental Table S5
Genes (8): GALNT2, NSF, OCRL, RAB14, RAB30, RAB34, USO1, VRK1

Column: mmc6.xlsx-1-Pathway_Enrichment_Analysis-clathrin-coated_endocytic_vesicle_GO_0045334; mmc6.xlsx-1-Pathway_Enrichment_Analysis-clathrin-coated_endocytic_vesicle_GO_0045334_1
Caption: Supplemental Table S5
Genes (12): AP2B1, AP2M1, CLTA, CLTB, CLTC, DVL2, INPP5F, LDLR, MYO1E, MYO6, RAB35, SH3GL2

Column: mmc6.xlsx-1-Pathway_Enrichment_Analysis-endolysosome_membrane_GO_0036020; mmc6.xlsx-1-Pathway_Enrichment_Analysis-endolysosome_membrane_GO_0036020_1
Caption: Supplemental Table S5
Genes (5): AP2B1, AP2M1, CLTA, CLTC, LDLR

Column: mmc6.xlsx-1-Pathway_Enrichment_Analysis-integral_component_of_lumenal_side_of_endoplasmic_reticulum_membrane_GO_0071556; mmc6.xlsx-1-Pathway_Enrichment_Analysis-integral_component_of_lumenal_side_of_endoplasmic_reticulum_membrane_GO_0071556_1
Caption: Supplemental Table S5
Genes (8): BCAP31, CALR, CANX, HLA-A, HLA-B, HLA-C, HLA-G, HM13

Column: mmc6.xlsx-1-Pathway_Enrichment_Analysis-endoplasmic_reticulum_exit_site_GO_0070971; mmc6.xlsx-1-Pathway_Enrichment_Analysis-endoplasmic_reticulum_exit_site_GO_0070971_1
Caption: Supplemental Table S5
Genes (7): MIA2, MIA3, PDCD6IP, SEC16A, SEC23A, SEC31A, TFG

Column: mmc6.xlsx-1-Pathway_Enrichment_Analysis-aggresome_GO_0016235; mmc6.xlsx-1-Pathway_Enrichment_Analysis-aggresome_GO_0016235_1
Caption: Supplemental Table S5
Genes (10): DVL2, EEF2, EPS15, HDAC6, HSPA1A, POLD1, RANGAP1, SLFN11, SQSTM1, TDP2

Column: mmc6.xlsx-1-Pathway_Enrichment_Analysis-clathrin_adaptor_complex_GO_0030131
Caption: Supplemental Table S5
Genes (5): AFTPH, AP1G2, AP2B1, AP2M1, SYNRG

Column: mmc6.xlsx-1-Pathway_Enrichment_Analysis-phagocytic_vesicle_membrane_GO_0030670
Caption: Supplemental Table S5
Genes (9): ANXA3, CALR, HLA-A, HLA-B, HLA-C, HLA-G, PIK3R4, RAC2, SEC22B

Column: mmc6.xlsx-1-Pathway_Enrichment_Analysis-lysosomal_lumen_GO_0043202
Caption: Supplemental Table S5
Genes (16): AGRN, ASAH1, CHID1, CTSD, GBA1, GLA, GUSB, HEXA, HEXB, HSP90AA1, HSPA8, LGMN, MAN2B1, NAGLU, NEU1, TXNDC5

Column: mmc6.xlsx-1-Pathway_Enrichment_Analysis-clathrin-coated_vesicle_membrane_GO_0030665
Caption: Supplemental Table S5
Genes (15): AP1G1, AP2B1, AP2M1, CLTA, CLTB, CLTC, HSPA8, LDLR, NECAP2, RAB35, RAB3A, RAB5A, SH3GL2, TF, TFRC
